Paper: PMC11817685
Source: Rummagene, which extracts columns of genes from supplementary tables. Genes are given as human symbols even where the study used another organism, and not in the table's order.

Column: bm4c01441_si_003.pdf-0-Unnamed_0
Genes (6): ABCG2, ABCB1, RRM1, RRM2, RRM2B, EZH2
